Gene lists read by software from the paper's tables and supplementary files (Rummagene). Names were converted to human gene symbols, whatever the organism studied; row order is not kept.

Genes (11): ADAMTS13, C3, C3AR1, C5, CFH, CFHR5, CFI, DGKE, INF2, PLG, THBD
Column: main.nxml-Table_1-HGNC_symbol

Paper: PMC12320394
